Source: Rummagene, which extracts columns of genes from supplementary tables. Genes are given as human symbols even where the study used another organism, and not in the table's order.

Genes (6): ELP1, COL4A4, ABCB6, QPCT, MRPL49, UBC
Column: jcm-09-01388.nxml--Diagnosis
Caption: data from patients included in the study and the biomechanical data are presented in **Table 2**  Demographic data from patients included in the study. The seventh column refers to the percentage of bone involved in an MR or CT axial view. The following legend was applied: 0 points if intramedullary, 1 point when occupying less than ⅓ of bone diameter, 2 points if between ⅓ and ⅔ of bone diameter, and 3 points when involving more than ⅔ of bone diameterUBCFDGrade I CSEnchondromaNOFABCBFHMXFS with bone involvementGCT

Paper: PMC7291150
